Source: Rummagene, which extracts columns of genes from supplementary tables. Genes are given as human symbols even where the study used another organism, and not in the table's order.

Genes (56): ZNF655 A1CF PHTF1 BLOC1S2 WDR1 NSD1 H1-6 PRELID1 NXPH4 SLC2A9 PDZK1 APLF SHMT2 H1-1 CD160 RAB24 PKD2 H3C1 RNF115 SLC17A3 MLXIPL H3C3 SLC17A2 PYGM MXD3 IFT172 SPP1 HS3ST5 SLC17A1 DRD5 CLK4 GSDME H4C1 H1-2 SLC22A11 CLNK GPHRA RASGRP2 H4C2 RSBN1 LMAN2 SLC25A15 ASAH2B ABCG2 FNDC4 RERG GCKR SLC17A4 H3C2 HFE SLC22A12 PPM1K NRXN2 ZNF518B H4C3 TRIM38
Column: pone.0119752.s010.xls-S6Table-Gene
Caption: complete list of top associated genes in the gene based analysis is reported in **S6 Table**  List of significant and suggestive loci (P-value < 10-4) from the nine BMI stratified GWAMA in the gene-based association test implemented in VEGAS.Novel loci are shaded in grey. In bold, gene reaching genome-wide significant association with serum urate levels (P < 2.10-6).(XLS)  Click here for additional data file

Genes (15): BLOC1S2 MLXIPL SLC22A11 R3HDM2 APLF RERG CLK4 SLC25A15 SLC22A12 HS3ST5 GCKR ABCG2 ZNF655 SLC2A9 PDZK1
Column: pone.0119752.s010.xls-S6Table-signal

Genes (26): MAN1A1 MGAT3 MAN2A1 TUSC3 ALG14 FUT8 ALG9 RPN1 ST6GAL1 MAN1A2 B4GALT2 MGAT5B DPM2 MGAT4C B4GALT1 MAN1C1 MGAT5 ST6GAL2 ALG10 ALG10B RPN2 DAD1 RFT1 ALG5 STT3A STT3B
Column: pone.0119752.s015.xls-S11Table-Unnamed_0
Caption: levels (P <0.05) in either BMI stratum in the combined-gender analyses are listed in **S11 Table**  List of genes in the KEGGs N-glycan biosynthesis pathway, hsa00510, harbouring at least one SNP with a serum urate GWAMA P-value (P) nominally significant in one of the three combined-gender BMI categories analysed.N-glycan biosynthesis step coded 1 = N-glycan lipid-linked oligosaccharide precursor synthesis 2 = high mannose oligosaccharide to an Asparagine residue transfer and N-glycan trimming and branching 3 = more elaborate capping reactions(XLS)  Click here for additional data file

Paper: PMC4374966
